Paper: PMC3199260
Gene lists read by software from the paper's tables and supplementary files (Rummagene). Names were converted to human gene symbols, whatever the organism studied; row order is not kept.

Column: 1752-0509-5-164.nxml--Gene_Symbol
Caption: We designed a PCR array consisting of 28 gene targets (Table **1**)  PCR array target listCATGPX1GSRPRDX1PRDX2PRDX4APEX1SRXN1TXNRD1GLRXGLRX2TXNTXN2G6PDIDH1IDH2AQP8DUOX1DUOX2NOX1CYBBNOX3NOX4NOX5RAC1RAC2SOD1SOD2ACTB
Genes (29): ACTB APEX1 AQP8 CAT CYBB DUOX1 DUOX2 G6PD GLRX GLRX2 GPX1 GSR IDH1 IDH2 NOX1 NOX3 NOX4 NOX5 PRDX1 PRDX2 PRDX4 RAC1 RAC2 SOD1 SOD2 SRXN1 TXN TXN2 TXNRD1
